Paper: PMC4741871
Gene lists read by software from the paper's tables and supplementary files (Rummagene). Names were converted to human gene symbols, whatever the organism studied; row order is not kept.

Column: oncotarget-06-39941.nxml--Gene
Caption: obtained. A list of the gene specific primers used can be found in Table **3**  Oligonucleotide primers used in this studyHPRTPTGS1PTGS2PTGESPTGES2PTGES3HPGDPHDSHPGDSPGFS (AKR1C3)PGISPTGER1PTGER2PTGER3PTGER4
Genes (13): HPGD, HPGDS, HPRT1, PTGER1, PTGER2, PTGER3, PTGER4, PTGES, PTGES2, PTGES3, PTGIS, PTGS1, PTGS2
